Paper: PMC10216790
Source: Rummagene, which extracts columns of genes from supplementary tables. Genes are given as human symbols even where the study used another organism, and not in the table's order.

Column: biomolecules-13-00772.nxml--Gene_Symbol
Caption: the CRPS group versus the Control group (Figure 1); the details are shown in **Table 1**  DEGs of the dataset between the CRPS and Control groupsHLA-DRB1ARID3ACMIPTLN1ZYXMYH9POLR2AIL17RACRISPLD2PANX2TM × 10M164C15orf39ANPEPGAB2SLC25A24MMP25ACTN1HLA-DQB1CSF3RCD47CYP4F3PTGS2CXCL8HDCDYSFSNORD3DGOLGB1OSMMMP9AMFRPF4V1HLA-ATRIM58ARHGEF10
Genes (32): PANX2 CSF3R CYP4F3 CMIP HLA-DQB1 HLA-DRB1 DYSF ARID3A HDC IL17RA ANPEP PTGS2 MMP25 CRISPLD2 ACTN1 SLC25A24 PF4V1 GAB2 AMFR ZYX OSM CD47 CXCL8 MYH9 TLN1 PRMT2IP MMP9 TRIM58 POLR2A HLA-A ARHGEF10 GOLGB1
